Paper: PMC11620025
Source: Rummagene, which extracts columns of genes from supplementary tables. Genes are given as human symbols even where the study used another organism, and not in the table's order.

Column: v1.xml-Table_3-Gene
Genes (19): LHX4, MYH16, MCF2L, RAB18, CXCL14, RASAL1, FAM193B, PDE8A, TCERG1L, ABCC8, GRIK1, TTYH3, TEX12, TENM4, AK7, PITPNC1, LTK, TRAPPC9, SPR

Column: v1.xml-Table_4-Overlapping_Genes
Genes (11): KLK7, CCDC185, CSGALNACT1, CFDP1, CMYA5, FOXR1, NXPH2, SLC9B1, RNF39, TTLL10, TNXB

Column: v1.xml-Table_5-Unnamed_1
Genes (6): TRIM26, SDK1, PDE7A, CFDP1, PITPNC1, RFPL2
